Paper: PMC8299047
Source: Rummagene, which extracts columns of genes from supplementary tables. Genes are given as human symbols even where the study used another organism, and not in the table's order.

Column: CTM2-11-e451-s001.xlsx-Table_3-Unnamed_2
Caption: were plotted, including the mutated proteins BRAF, NRAS, and CDKN2A (Figure 2D and Table **S1)**  SUPPORTING INFORMATION  Click here for additional data file
Genes (20): ATP6V0E1 BMP8A C9orf57 CNIH3 DNAJB7 GPR153 H3Y2 LTB4R2 MANSC4 NUDT13 OTOL1 RNF225 SLC35E3 SPRR4 TCF21 TMEM204 TMEM61 TMPRSS11F TSPAN11 ZNF804A

Column: CTM2-11-e451-s001.xlsx-Table_6-Unnamed_1
Caption: were plotted, including the mutated proteins BRAF, NRAS, and CDKN2A (Figure 2D and Table **S1)**  SUPPORTING INFORMATION  Click here for additional data file
Genes (171): ALK ARAF ATM ATR AURKB BAZ1B BLVRA BMPR1B BRAF BRD4 BUB1 CAMK2A CAMK2B CAMK2D CAMK4 CAMKK1 CDC7 CDK1 CDK11B CDK12 CDK13 CDK14 CDK16 CDK19 CDK2 CDK20 CDK3 CDK4 CDK5 CDK6 CDK7 CDK8 CDK9 CHUK CLK1 CLK2 CSK CSNK2A1 CSNK2A2 CSNK2B DAPK1 DAPK2 DAPK3 DYRK1A DYRK1B DYRK2 EEF2K EGFR EIF2AK1 EIF2AK2 EIF2AK3 EIF2AK4 ERBB2 FGFR1 FGFR2 FGFR3 GRK2 GRK3 GRK6 GSK3A GSK3B GTF2F1 HIPK1 HIPK2 HSPA5 IGF1R IKBKB IKBKE ILK INSR ITK JAK1 JAK2 JAK3 KDR LATS1 LATS2 LIMK1 LIMK2 LRRK2 LYN MAP2K6 MAP2K7 MAP3K1 MAP3K10 MAP3K11 MAP3K2 MAP3K20 MAP3K5 MAP4K1 MAP4K4 MAPK1 MAPK10 MAPK11 MAPK15 MAPK3 MAPK8 MAPK9 MAPKAPK2 MAPKAPK3 MAPKAPK5 MARK2 MARK3 MATK MOS MST1 MYLK NEK1 NEK11 NEK2 NEK6 NEK9 NLK PAK1 PAK2 PAK4 PAK6 PASK PBK PDGFRB PDK1 PIK3CD PIK3CG PKM PKN1 PKN3 PLK1 PLK2 PLK3 PRKACA PRKCA PRKCB PRKCD PRKCE PRKCG PRKCI PRKD1 PRKD2 PRKD3 PRKDC PRKG1 PRKG2 RAF1 RIOK3 ROCK1 ROCK2 RPS6KA3 RPS6KA5 SGK1 SRMS SRPK1 STK10 STK11 STK24 STK26 STK3 TAF1 TBK1 TESK1 TGFBR1 TLK1 TLK2 TTK UHMK1 ULK1 VRK1 VRK2 VRK3 WNK1 YES1 ZAP70

Column: CTM2-11-e451-s001.xlsx-Table_6-Unnamed_3
Caption: were plotted, including the mutated proteins BRAF, NRAS, and CDKN2A (Figure 2D and Table **S1)**  SUPPORTING INFORMATION  Click here for additional data file
Genes (237): ABL1 ABL2 AKT1 AKT2 AKT3 ALK ARAF ATM ATR AURKA AURKB BAZ1B BCR BLVRA BMPR1B BRAF BRD4 BRSK1 BTK BUB1 CAMK1 CAMK2A CAMK2B CAMK2D CAMK4 CAMKK1 CDC7 CDK1 CDK11B CDK12 CDK13 CDK14 CDK16 CDK19 CDK2 CDK20 CDK3 CDK4 CDK5 CDK6 CDK7 CDK8 CDK9 CHEK1 CHEK2 CHUK CLK1 CLK2 CSK CSNK1A1 CSNK1D CSNK1E CSNK1G1 CSNK1G2 CSNK2A1 CSNK2A2 CSNK2B DAPK1 DAPK2 DAPK3 DMPK DYRK1A DYRK1B DYRK2 EEF2K EGFR EIF2AK1 EIF2AK2 EIF2AK3 EIF2AK4 EPHA2 EPHB2 ERBB2 FER FGFR1 FGFR2 FGFR3 FYN GRK2 GRK3 GRK6 GSK3A GSK3B GTF2F1 HCK HIPK1 HIPK2 HSPA5 IGF1R IKBKB IKBKE ILK INSR ITK JAK1 JAK2 JAK3 KDR KIT LATS1 LATS2 LCK LIMK1 LIMK2 LMTK2 LRRK2 LYN MAP2K6 MAP2K7 MAP3K1 MAP3K10 MAP3K11 MAP3K12 MAP3K14 MAP3K2 MAP3K20 MAP3K5 MAP3K7 MAP3K8 MAP4K1 MAP4K4 MAPK1 MAPK10 MAPK11 MAPK12 MAPK13 MAPK14 MAPK15 MAPK3 MAPK6 MAPK8 MAPK9 MAPKAPK2 MAPKAPK3 MAPKAPK5 MARK2 MARK3 MATK MET MKNK1 MKNK2 MOS MTOR MYLK NEK1 NEK11 NEK2 NEK6 NEK9 NLK NTRK1 NUAK1 NUAK2 PAK1 PAK2 PAK4 PAK6 PASK PBK PDGFRB PDPK1 PIK3CD PIK3CG PIM1 PIM2 PIM3 PKM PKMYT1 PKN1 PKN3 PLK1 PLK2 PLK3 PNCK PRKAA1 PRKAA2 PRKACA PRKCA PRKCB PRKCD PRKCE PRKCG PRKCH PRKCI PRKCQ PRKCZ PRKD1 PRKD2 PRKD3 PRKDC PRKG1 PRKG2 PRP4K PTK2B PTK6 RAF1 RIOK3 ROCK1 ROCK2 RPS6KA1 RPS6KA3 RPS6KA5 RPS6KB1 RPS6KB2 SGK1 SIK1 SRC SRMS SRPK1 STK10 STK11 STK24 STK26 STK3 STK38 STK39 STK4 SYK TAF1 TBK1 TESK1 TGFBR1 TLK1 TLK2 TNK2 TRPM7 TTK TYK2 UHMK1 ULK1 VRK1 VRK2 VRK3 WEE1 WNK1 YES1 ZAP70

Column: CTM2-11-e451-s001.xlsx-Table_6-Unnamed_4
Caption: were plotted, including the mutated proteins BRAF, NRAS, and CDKN2A (Figure 2D and Table **S1)**  SUPPORTING INFORMATION  Click here for additional data file
Genes (601): AAK1 AATF ABCA1 ABCF1 ACAP1 ACO1 ADAM17 ADD2 ADD3 AHNAK AHR AIP AKAP11 AKAP12 AKAP8 AKIRIN2 ALYREF AMOT ANP32A ANP32B ANXA1 APBA3 APOE APPL1 ARAF ARFGEF1 ARFIP1 ARHGAP21 ARHGAP35 ARHGEF17 ARHGEF6 ARPC1B ASF1A ASF1B ATM ATN1 ATXN1 AVEN BACH2 BAD BAG3 BANF1 BBC3 BLM BLVRA BMI1 BOD1L1 BRAF BRD9 BRF1 BRMS1 BUB3 BUD13 C1R C1orf198 C9orf40 CA9 CAAP1 CABLES1 CAD CAMK4 CAMKK1 CAPZA1 CARD11 CARHSP1 CASP2 CASP3 CAVIN1 CBL CBLB CBX1 CBX3 CBX4 CBY1 CCDC6 CCDC86 CCND1 CCNH CCNT1 CCR5 CCR7 CCT2 CD19 CD3E CD4 CD5 CD93 CDC20 CDC26 CDC37 CDC5L CDC6 CDC73 CDCA2 CDCA5 CDK1 CDK12 CDK2 CDK7 CDT1 CEBPD CENPF CEP55 CETN2 CGGBP1 CLASP2 CLOCK CNOT12 COIL CRKL CRTC2 CRYAB CSNK2B CTDP1 CTNNB1 CTPS2 CTR9 CTTNBP2NL CUEDC2 CWC25 CYBA CYP3A4 DAB2 DAGLA DAP DAPK2 DAPK3 DAPP1 DBF4 DCK DCP1A DDA1 DDX19A DDX41 DDX52 DEF6 DEK DES DHX38 DMAP1 DNMT1 DOCK6 DROSHA DUSP1 DUSP16 DUT DVL2 DYRK2 E2F3 E2F4 EBNA1BP2 EDC3 EEA1 EEF1A1 EEF2 EEF2K EFHD2 EGFR EIF2S1 EIF3F EIF4A3 EIF4B EIF5 ELF4 ELK1 ELL ELMO1 EMD EML3 EP300 EPB41L3 EPRS1 EPS15 ERCC6 ERCC6L ERF ERRFI1 F2RL3 FADD FAF1 FAM168B FANCD2 FANCE FARSA FBP1 FHIP2B FHOD1 FIP1L1 FLI1 FOSL1 FOXC1 FOXO1 FOXO3 FXYD1 G3BP1 GBF1 GEM GJA1 GLI3 GOLPH3 GPKOW GPRC5A GPSM2 GPX1 GRB2 GRK2 GRK6 GSK3A GSTP1 GTF2F1 GTSE1 H1-1 H1-4 H1-5 H2AX HABP4 HDAC1 HDAC4 HDAC6 HEXIM1 HIRA HIVEP1 HJURP HMGCS1 HMGN1 HMGN5 HMOX1 HRH1 HSP90AB1 HSPA5 HSPA9 HSPB8 ICAM3 ID2 IER3 IFIH1 IGF1R IGF2R IGFBP1 IGFBP3 IL2RB IMPDH2 IQGAP1 IQGAP2 IRS1 IRS2 ISCU ITGA4 ITGB1 ITGB2 ITGB5 ITPKA JAK2 JPH2 JUP KAT6A KATNA1 KCNJ13 KCNQ1 KDM1A KDM3A KHSRP KIF11 KIF13B KIF23 KIF3A KIF4A KIFC1 KLC2 KLF3 KPNA1 KPNA2 KRT18 LARP6 LAT2 LATS1 LATS2 LBR LCP2 LIN52 LRP1 LRP6 LRRK2 LRWD1 LSP1 LTB4R LTB4R2 LYL1 LYN MAD2L1 MAF1 MAP2 MAP2K2 MAP2K6 MAP3K1 MAP3K11 MAP3K20 MAPK8IP3 MAPRE3 MARCKS MCM2 MCM4 MCM5 MCRIP1 MED1 MLLT1 MME MPHOSPH10 MRTFA MRTO4 MSX2 MTA2 MTHFD1L MTMR2 MYBBP1A MYH9 NACA NCAPG NCAPH NCBP1 NCBP3 NCK1 NCKAP5L NCOA6 NCOR2 NDC80 NEFH NEFL NEK7 NEK9 NELFA NFATC3 NHERF1 NIBAN1 NIFK NMNAT1 NMT1 NOB1 NOS3 NOSIP NPAT NR2F6 NUCKS1 NUCLEOLIN NUDC NUP107 NUP133 ORAI1 ORC2 ORC6 OSBP OSBPL11 OSR1 OSTF1 OTUB1 PABIR1 PACSIN1 PAGE4 PAK2 PAK4 PARP1 PARP10 PCNT PDCD4 PDCD5 PDE3A PDE4A PDS5B PEAK1 PEBP1 PELP1 PER2 PFKFB2 PGAM1 PGK1 PHB1 PHF14 PHF2 PHF20 PHGDH PHLPP1 PICK1 PIK3C2A PIK3C3 PIK3CD PIKFYVE PINX1 PIP4K2B PIP5K1C PLCB1 PLCG2 PLK1 POLH POLL POLM POLR2A POP4 PPM1D PPM1G PPP1R14B PPP1R14C PPP1R1A PPP1R2 PPP2R5A PPP2R5D PRDX1 PRDX6 PRKCA PRKCB PRKCE PRKD1 PRKG1 PRPF3 PRPF31 PRRC2A PRRC2B PSIP1 PTPN1 PTPN12 PTPRJ PTRH2 PTS PXN PYCR2 PYGB PYGO2 RAB11A RAB11FIP2 RACGAP1 RACK1 RAD18 RAD9A RALA RALBP1 RALY RANBP2 RANGAP1 RAPGEF2 RBM14 RBM17 RBM27 RBM3 RBM8A RBPJ RBSN RCC1 RELB REM1 RFX1 RGS10 RGS19 RIOK2 RMDN3 RNF11 RNF20 RNF4 RNPS1 RPL12 RPL13 RPL19 RPL21 RPL8 RPRD1B RPS10 RPS11 RPS19 RPS27 RPS27L RPS6KA3 RRAD S100A9 S1PR1 SAV1 SCAF11 SCML2 SDC2 SENP2 SF3B1 SF3B2 SH3PXD2B SH3RF1 SHCBP1 SIK2 SIN3A SIRT1 SKI SLAIN2 SLBP SLC12A5 SLC12A7 SLC2A4 SLC9A1 SLTM SLX4 SMAD1 SMARCAL1 SMARCC2 SMC3 SMCR8 SNAPIN SNRK SORBS3 SORL1 SOS1 SPEN SPR SPRY2 SPTBN1 SQSTM1 SRF SRPK2 SRRM2 SRSF1 SRSF11 SRSF9 SSB SSRP1 STARD10 STAT1 STAT5A STAT5B STIM1 STMN1 STX17 SUDS3 SUGP2 SUPT16H SUZ12 TACC3 TAF7 TAGLN TANC1 TBK1 TBL1XR1 TBX21 TBXA2R TDP1 TELO2 TERF2IP TFAM TFDP1 TICAM2 TLE1 TOB1 TOP1 TOPBP1 TOPORS TOR1AIP1 TP53RK TPPP TPR TRAF4 TRIM28 TRIP6 TSPYL2 TSR1 TTI1 TUBA1C TWIST1 UBE2O UBE2R2 UBXN2B UGDH ULK1 UNG USP1 USP15 USP20 USP4 USP7 UTP3 UTRN VASP VCP VCPIP1 VDAC1 VIPAS39 VRK1 VTN WASF1 WASF2 WNK4 WRN XIAP XRCC1 XRCC4 YBX1 YES1 YY1 ZBTB16 ZBTB4 ZC3H11A ZC3H18 ZC3H4 ZHX1 ZMYM2 ZNF148 ZNF395 ZNF609 ZNF622 ZNF768

Column: CTM2-11-e451-s001.xlsx-Table_6-Unnamed_5
Caption: were plotted, including the mutated proteins BRAF, NRAS, and CDKN2A (Figure 2D and Table **S1)**  SUPPORTING INFORMATION  Click here for additional data file
Genes (746): AAK1 AATF ABCA1 ABCF1 ABL1 ACAP1 ACO1 ADAM17 ADD2 ADD3 AHNAK AHR AIP AKAP11 AKAP12 AKAP8 AKIRIN2 AKT3 ALYREF AMOT ANAPC1 ANP32A ANP32B ANXA1 APBA3 APOE APPL1 ARAF ARFGEF1 ARFIP1 ARHGAP21 ARHGAP35 ARHGDIA ARHGDIB ARHGEF17 ARHGEF6 ARID4A ARPC1B ASF1A ASF1B ATM ATN1 ATXN1 AVEN AXIN2 BACH2 BAD BAG3 BANF1 BBC3 BCAM BCL10 BCL2L12 BCL3 BECN1 BLM BLVRA BMI1 BOD1L1 BRAF BRD9 BRMS1 BUB3 BUD13 C1R C1orf198 C5AR1 C9orf40 CA9 CAAP1 CABLES1 CAD CALD1 CAMK1 CAMK4 CAMKK1 CAPZA1 CARD11 CARHSP1 CASP2 CASP3 CAT CAV1 CAVIN1 CBL CBLB CBX1 CBX3 CBX4 CBX5 CBY1 CCDC6 CCDC86 CCND1 CCNH CCNT1 CCR5 CCR7 CCT2 CD19 CD3E CD4 CD5 CD93 CDC20 CDC26 CDC37 CDC5L CDC6 CDC73 CDCA2 CDCA5 CDCA8 CDK1 CDK12 CDK2 CDK7 CDKN1B CDT1 CEBPD CENPF CEP55 CETN2 CFL1 CGGBP1 CHD7 CIC CLASP2 CLDN4 CLOCK CNOT12 COIL CORO1B CRKL CRTC2 CRYAB CSNK1E CSNK2B CTDP1 CTNNB1 CTPS2 CTR9 CTTN CTTNBP2NL CUEDC2 CWC25 CYBA CYP3A4 DAB2 DAGLA DAP DAPK2 DAPK3 DAPP1 DBF4 DCK DCP1A DDA1 DDX19A DDX41 DDX52 DEF6 DEK DES DHX38 DIAPH1 DMAP1 DNAJB1 DNMT1 DOCK6 DPF2 DROSHA DSP DTL DUSP1 DUSP16 DUT DVL2 DYRK2 E2F3 E2F4 EBNA1BP2 EDC3 EEA1 EEF1A1 EEF2 EEF2K EFHD2 EGFR EIF2S1 EIF2S2 EIF3F EIF4A3 EIF4B EIF4EBP1 EIF5 ELF4 ELK1 ELL ELMO1 EMD EML3 EP300 EPB41L3 EPHA2 EPRS1 EPS15 ERCC6 ERCC6L ERF ERRFI1 ETV6 EZR F5 FADD FAF1 FAM168B FANCD2 FANCE FARSA FHIP2B FHOD1 FIP1L1 FLI1 FOSL1 FOXC1 FOXO1 FOXO3 FSCN1 FUBP1 FXYD1 G3BP1 G6PD GBF1 GEM GINS2 GJA1 GLI3 GMNN GNA13 GOLPH3 GPKOW GPRC5A GPSM2 GPX1 GRB2 GRK2 GRK6 GSK3A GSN GSTP1 GTF2F1 GTF2I GTSE1 H1-1 H1-4 H1-5 H2AX H4C1 HABP4 HCLS1 HDAC1 HDAC4 HDAC6 HEXIM1 HIRA HIVEP1 HJURP HLA-B HMGA1 HMGCS1 HMGN1 HMGN5 HMOX1 HNRNPA0 HNRNPC HNRNPH1 HNRNPH2 HNRNPL HRH1 HSP90AB1 HSPA5 HSPA9 HSPB1 HSPB6 HSPB8 HTT ICAM3 ID2 IER3 IFIH1 IGF1R IGF2R IGFBP1 IGFBP3 IL2RB IMPDH2 IQGAP1 IQGAP2 IRS1 IRS2 ISCU ITGA4 ITGB1 ITGB2 ITGB5 ITPKA JAK2 JPH2 JUN JUNB JUND JUP KAT6A KATNA1 KCNJ13 KCNQ1 KDM1A KDM3A KHSRP KIF11 KIF13B KIF23 KIF3A KIF4A KIFC1 KLC2 KLF3 KMT2D KPNA1 KPNA2 KRT18 LARP1 LARP6 LAT2 LATS1 LATS2 LBR LCP1 LCP2 LIN52 LMNB1 LMNB2 LMTK2 LRP1 LRP6 LRRK2 LRWD1 LSP1 LTB4R LTB4R2 LYL1 LYN MAD2L1 MAF1 MAP2 MAP2K2 MAP2K6 MAP3K1 MAP3K11 MAP3K20 MAPK6 MAPK8IP3 MAPRE3 MARCKS MARCKSL1 MATR3 MCM2 MCM4 MCM5 MCOLN1 MCRIP1 MED1 MED14 MICALL1 MKI67 MLLT1 MME MPHOSPH10 MPLKIP MRTFA MRTO4 MSN MSX2 MTA2 MTHFD1L MTMR2 MTOR MYBBP1A MYH9 MYL12B NACA NBN NCAPG NCAPH NCBP1 NCBP3 NCK1 NCKAP5L NCOA2 NCOA6 NCOR2 NDC80 NEFH NEFL NEK7 NEK9 NELFA NFATC3 NFKB2 NHERF1 NIBAN1 NIFK NMNAT1 NMT1 NOB1 NOS3 NOSIP NOTCH1 NPAT NR2F6 NUCKS1 NUCLEOLIN NUDC NUFIP2 NUP107 NUP133 ORAI1 ORC2 ORC6 OSBP OSBPL11 OSTF1 OTUB1 OXSR1 PA2G4 PABIR1 PACSIN1 PAG1 PAGE4 PAK2 PAK4 PARP1 PARP10 PAWR PCBP1 PCNT PDCD4 PDCD5 PDCL PDE3A PDE4A PDS5B PEAK1 PEBP1 PELP1 PER2 PFKFB2 PFN1 PGAM1 PGK1 PHB1 PHF14 PHF2 PHF20 PHGDH PHLPP1 PI4KB PICK1 PIK3AP1 PIK3C2A PIK3C3 PIK3CD PIKFYVE PINX1 PIP4K2B PIP5K1C PLA2G4A PLCB1 PLCG2 PLEC PLK1 PLN PML POLH POLL POLM POLR2A POP4 PPM1D PPM1G PPP1R14B PPP1R14C PPP1R1A PPP1R2 PPP1R35 PPP2R5A PPP2R5D PRDX1 PRDX6 PRKAA2 PRKAB1 PRKAR2B PRKCA PRKCB PRKCE PRKCH PRKD1 PRKG1 PRPF3 PRPF31 PRRC2A PRRC2B PSIP1 PTK2B PTK6 PTPN1 PTPN12 PTPRJ PTRH2 PTS PXN PYCR2 PYGB PYGO2 RAB11A RAB11FIP2 RAB4A RACGAP1 RACK1 RAD18 RAD9A RALA RALBP1 RALY RANBP2 RANGAP1 RAPGEF2 RAVER1 RB1 RBL1 RBL2 RBM14 RBM17 RBM27 RBM3 RBM8A RBPJ RBSN RCC1 RCSD1 RELB REM1 RFX1 RGS10 RGS19 RIN1 RIOK2 RMDN3 RNF11 RNF20 RNF4 RNPS1 RPA2 RPL12 RPL13 RPL19 RPL21 RPL8 RPRD1B RPS10 RPS11 RPS19 RPS27 RPS27L RPS6 RPS6KA3 RPS6KB2 RRAD RRAS RTN4 S100A9 S1PR1 SAV1 SCAF11 SCML2 SDC2 SENP2 SET SF3B1 SF3B2 SFPQ SH3PXD2B SH3RF1 SHCBP1 SIK2 SIN3A SIRT1 SKI SLAIN2 SLBP SLC12A5 SLC12A7 SLC2A4 SLC9A1 SLTM SLX4 SMAD1 SMARCAL1 SMARCC2 SMC1A SMC3 SMCR8 SNAI2 SNAPIN SNRK SNW1 SORBS3 SORL1 SOS1 SPEN SPN SPR SPRY2 SPTBN1 SQSTM1 SRF SRPK2 SRRM1 SRRM2 SRSF1 SRSF11 SRSF9 SSB SSRP1 STARD10 STAT1 STAT5A STAT5B STIM1 STK38 STMN1 STX17 SUDS3 SUGP2 SUPT16H SUZ12 SYK TACC3 TAF7 TAGLN TANC1 TAOK3 TBK1 TBL1XR1 TBX21 TBXA2R TCAP TCF3 TDP1 TELO2 TERF2 TERF2IP TFAM TFDP1 TFRC TGS1 THOC5 THRAP3 TICAM2 TLE1 TLN1 TMPO TNS3 TOB1 TOP1 TOPBP1 TOPORS TOR1AIP1 TP53RK TPPP TPR TRAF4 TRIM28 TRIP6 TRPM7 TSLIG2 TSPYL2 TSR1 TTI1 TUBA1C TWIST1 TYK2 UBE2O UBE2R2 UBXN2B UGDH ULK1 UNG URI1 USP1 USP15 USP20 USP4 USP7 UTP3 UTRN VASP VCP VCPIP1 VDAC1 VIM VIPAS39 VRK1 VTN WASF1 WASF2 WEE1 WNK4 WRN WWTR1 XIAP XPO1 XRCC1 XRCC4 XRCC5 YBX1 YES1 YWHAG YWHAQ YWHAZ YY1 ZBTB16 ZBTB4 ZC3H11A ZC3H18 ZC3H4 ZFP36L1 ZHX1 ZMYM2 ZNF148 ZNF395 ZNF609 ZNF622 ZNF768 ZYX

Column: CTM2-11-e451-s001.xlsx-Table_7-Unnamed_1
Caption: were plotted, including the mutated proteins BRAF, NRAS, and CDKN2A (Figure 2D and Table **S1)**  SUPPORTING INFORMATION  Click here for additional data file
Genes (374): AAK1 ABL1 ABL2 ACTR2 ACVR1 ACVR1B ACVR1C ADCK1 ADCK2 ADCK5 AKT1 AKT2 AKT3 ALK AMHR2 ARAF ATM ATR AURKB AURKC AXL BCKDK BLK BMP2K BMPR1A BMPR1B BMPR2 BMX BRAF BRD2 BRD3 BRD4 BRDT BRSK1 BRSK2 BTK BUB1 BUB1B CAMKV CASK CDC42BPG CDC7 CDK10 CDK11A CDK12 CDK14 CDK15 CDK16 CDK17 CDK18 CDK2 CDK20 CDK3 CDK4 CDK5 CDK6 CDK7 CDK8 CDK9 CDKL1 CDKL2 CDKL3 CDKL4 CDKL5 CHEK1 CHEK2 CILK1 CIT CLK1 CLK2 CLK3 CLK4 COQ8A COQ8B CSF1R CSK CSNK1A1 CSNK1G2 DAPK1 DAPK2 DAPK3 DCLK1 DCLK2 DCLK3 DDR1 DDR2 DYRK1A DYRK1B DYRK2 DYRK3 DYRK4 EGFR EIF2AK1 EIF2AK2 EIF2AK3 EIF2AK4 ERN1 FER FES FGFR1 FGFR2 FGFR3 FGFR4 FGR FLT1 FLT3 FLT4 FRK FYN GAK GCK GRK1 GRK2 GRK3 GRK4 GRK5 GRK6 GSK3A GSK3B GUCY2C GUCY2D GUCY2F HCK HIPK1 HIPK2 HIPK3 HIPK4 HUNK IGF1R ILK INSR INSRR IRAK1 IRAK2 IRAK3 IRAK4 ITK JAK1 JAK2 JAK3 KDR KIT KSR1 KSR2 LATS1 LATS2 LCK LIMK1 LIMK2 LMTK1 LMTK2 LMTK3 LRRK1 LRRK2 LTK LYN MAK MAP2K1 MAP2K2 MAP2K3 MAP2K4 MAP2K5 MAP2K6 MAP2K7 MAP3K1 MAP3K10 MAP3K11 MAP3K13 MAP3K19 MAP3K2 MAP3K20 MAP3K21 MAP3K3 MAP3K4 MAP3K5 MAP3K6 MAP3K7 MAP3K9 MAP4K1 MAP4K4 MAP4K5 MAPK10 MAPK8 MAPK9 MAPKAPK2 MAPKAPK3 MAPKAPK5 MARK1 MARK2 MARK3 MARK4 MAST1 MAST2 MAST3 MAST4 MASTL MATK MELK MERTK MET MINK1 MKNK1 MKNK2 MLKL MOK MOS MST1 MST1R MTOR MUSK MYLK MYLK2 MYLK3 MYLK4 MYO3A MYO3B MYT1 NEK1 NEK10 NEK11 NEK2 NEK3 NEK4 NEK5 NEK6 NEK7 NEK8 NEK9 NIM1K NLK NPR1 NPR2 NRBP1 NRBP2 NRK NTRK1 NTRK2 NTRK3 OSR1 PAK1 PAK2 PAK3 PAK4 PAK5 PAK6 PASK PBK PDIK1L PDK1 PIK3R4 PIM1 PIM2 PIM3 PINK1 PKD1 PKD2 PKN1 PKN2 PKN3 PLK1 PLK2 PLK3 PLK4 PNCK PRKAA1 PRKAA2 PRKACG PRKDC PRKG1 PRKG2 PRKX PSKH1 PSKH2 PTK2 PTK2B PTK6 PTK7 RAF1 RET RIOK1 RIOK2 RIOK3 RIPK1 RIPK2 RIPK3 RIPK4 ROCK1 ROCK2 ROR1 ROR2 ROS1 RPS6KA1 RPS6KA2 RPS6KA3 RPS6KA4 RPS6KA5 RPS6KA6 RPS6KB2 RPS6KC1 RPS6KL1 RYK SBK1 SCYL1 SCYL2 SCYL3 SGK1 SGK2 SGK3 SIK2 SIK3 SLK SMG1 SNRK SPEG SRC SRM SRPK1 SRPK2 SRPK3 STK10 STK11 STK17A STK17B STK24 STK25 STK26 STK3 STK32A STK32B STK32C STK33 STK35 STK38L STK40 STKLD1 STYK1 SYK TAOK2 TBCK TBK1 TEC TEK TESK1 TESK2 TEX14 TIE1 TLK1 TLK2 TNIK TNK1 TNK2 TP53RK TRRAP TSSK1B TSSK2 TSSK3 TSSK4 TSSK6 TTBK1 TTBK2 TTK TTN TXK TYK2 TYRO3 UHMK1 ULK1 ULK2 ULK3 ULK4 VRK1 VRK2 VRK3 ZAP70

Column: CTM2-11-e451-s001.xlsx-Table_8-Unnamed_1
Caption: were plotted, including the mutated proteins BRAF, NRAS, and CDKN2A (Figure 2D and Table **S1)**  SUPPORTING INFORMATION  Click here for additional data file
Genes (886): A1BG A2M ABCA1 ABCB6 ABCB9 ABHD14B ABI3BP ACAN ACAT2 ACE ACP3 ACTA1 ACTB ACTBL2 ACTG1 ACTN1 ACTN2 ACTN4 ACTR2 ACTR3 ACY1 ADA2 ADAMDEC1 ADAMTS13 ADAMTSL2 ADAMTSL4 ADGRB3 ADGRF5 ADGRG6 ADGRL4 ADH1A ADH1B ADH4 ADH5 ADIPOQ AFM AGT AHCY AHSG AK1 AK9 AKR1B1 ALAD ALB ALCAM ALDH1A1 ALDOA ALDOB ALDOC ALPL AMBP AMY2A ANG ANGPTL3 ANGPTL6 ANPEP ANTXR1 ANTXR2 ANXA1 ANXA5 AOC3 APCS APEH APMAP APOA1 APOA2 APOA4 APOB APOC1 APOC2 APOC3 APOC4 APOD APOE APOF APOH APOL1 APOM APP ARF3 ARG1 ARHGAP1 ARHGDIA ARHGDIB ARPC1B ARPC2 ARPC3 ARPC4 ARPC5 ARRB1 ARSD ART3 ASAH1 ASAP2 ASL ATF6 ATF6B ATP2B2 ATRN AXL AZGP1 B2M B3GNT2 B3GNT8 B4GALT1 B4GAT1 BAHCC1 BASP1 BBS9 BCAM BCHE BHMT2 BIN2 BLMH BLVRB BPGM BST1 BTD BTK C1QA C1QB C1QC C1QTNF3 C1R C1RL C1S C1orf56 C2 C2CD2L C3 C4A C4B C4BPA C4BPB C5 C6 C7 C8A C8B C8G C9 CA1 CA2 CA3 CACNA2D1 CADM1 CALD1 CALM3 CALML5 CALR CAMP CAP1 CAPN1 CAPZA1 CAPZB CASP14 CAST CAT CAVIN2 CBLN1 CBLN4 CCDC13 CCDC144A CCDC33 CCIN CD109 CD14 CD163 CD248 CD44 CD58 CD59 CD5L CD9 CD93 CDC5L CDH1 CDH13 CDH2 CDH24 CDH5 CDH6 CDHR2 CDHR5 CDKL3 CDON CDSN CEACAM1 CEACAM7 CEBPZ CES1 CETP CFB CFD CFH CFHR1 CFHR2 CFHR3 CFHR4 CFHR5 CFI CFL1 CFP CHGA CHI3L1 CHIT1 CHL1 CHMP3 CHST9 CIDEC CILP2 CKM CLEC3B CLIC1 CLIC4 CLSTN1 CLTC CLU CNDP1 CNTN1 CNTN3 CNTN4 CNTROB COL18A1 COL3A1 COL5A1 COL6A1 COL6A3 COLEC10 COLEC11 COMP CORO1A CORO1B CORO1C COTL1 CP CPA1 CPB2 CPN1 CPN2 CPQ CRHBP CRIP1 CRISP3 CRP CRTAC1 CSF1R CSPG4 CSRP1 CST3 CST6 CSTA CTBS CTNNA1 CTSA CTSB CTSC CTSD CTSF CTSG CTSH CTSS CTSZ CYCS CYFIP2 DAG1 DBH DBNL DCD DDA1 DDIT4L DDT DEFA1 DGCR6L DKK3 DNAJA4 DNAJC10 DNAJC9 DNM1L DPEP2 DPP4 DRC4 DSC1 DSC2 DSC3 DSG1 DSG2 DSP DYSF ECM1 EEF1A2 EFEMP1 EGFR EHD3 EIF4G3 EIF5AL1 ELOVL1 ENG ENO1 ENO2 ENPEP ENPP2 ERAP1 ERAP2 ERN1 EXT1 EXT2 EXTL2 EZR F10 F11 F12 F13A1 F13B F2 F5 F7 F8 F9 FABP1 FABP12 FABP5 FAH FAM114A1 FAM135A FAM20C FAM3C FAP FARP1 FBLN1 FBLN5 FBN1 FBP1 FCGBP FCGR2C FCGR3A FCGR3B FCN1 FCN2 FCN3 FCRL3 FERMT3 FETUB FGA FGB FGFR1 FGG FGL1 FHL1 FKBP1A FLG FLG2 FLNA FLT4 FN1 FSD1 FSTL1 FTH1 FTL FTO FUCA1 FUCA2 G6PD GALK2 GALNT2 GANAB GAPDH GC GDI1 GDI2 GGCT GGH GHR GIT1 GLIPR2 GM2A GMFG GNPTG GOLM1 GOT1 GP1BA GP1BB GP5 GPI GPLD1 GPNMB GPX3 GSDMA GSN GSR GSS GSTA1 GSTO1 GSTP1 GTF2F2 GZMK H2AC20 H2BC21 H4C1 H6PD HABP2 HBA1 HBB HBD HBG1 HEG1 HEPH HEXA HEXB HGFAC HLA-A HLA-B HLA-C HP HPR HPX HRG HRNR HSP90AA1 HSP90AB1 HSP90B1 HSPA1B HSPA4 HSPA5 HSPA8 HSPB1 HSPG2 HTRA1 HYOU1 ICAM1 ICAM2 ICAM3 ICOSLG IDH1 IGF2 IGF2R IGFALS IGFBP1 IGFBP2 IGFBP3 IGFBP4 IGFBP5 IGFBP6 IGFBP7 IGLL1 IGLL5 IL1R2 IL1RAP IL6ST ILK INHBC INHBE IQCE ISLR ITGA2B ITGB1 ITGB3 ITIH1 ITIH2 ITIH3 ITIH4 IVL JCHAIN JUP KDM5D KIAA0753 KIAA0825 KIF21B KIFC2 KIT KLK3 KLKB1 KNG1 KPLCE KPRP KRT1 KRT10 KRT13 KRT14 KRT16 KRT17 KRT2 KRT5 KRT6A KRT6B KRT74 KRT77 KRT78 KRT80 KRT84 KRT85 KRT9 KSR2 L1CAM L1TD1 LAMA2 LAMB1 LAMC1 LAMP1 LAMP2 LASP1 LBP LCA5 LCAT LCN1 LCN2 LCP1 LDHA LDHB LECT2 LGALS1 LGALS3BP LGALS7 LGALSL LILRA1 LILRA2 LILRA3 LILRB5 LIMS1 LMAN2 LMNA LOC102723407 LOC102724971 LONRF3 LPA LPCAT3 LRG1 LRIG3 LRP1 LRRC8B LSAMP LSR LTA4H LTBP1 LTF LUM LYVE1 LYZ MAN1A1 MAN2A1 MANBA MAPK1 MAPRE1 MAPRE2 MASP1 MASP2 MB MBL2 MCAM MDH1 MDN1 MEGF8 MERTK MET MFAP4 MGAT1 MGP MINPP1 MMP16 MMP2 MMRN1 MMRN2 MPO MRC1 MRPL19 MRPS34 MSN MST1 MYH9 MYL12B MYL6 MYOC NAGLU NAP1L1 NAP1L4 NAPA NAPRT NBL1 NCAM1 NCAM2 NCCRP1 NEGR1 NEO1 NID1 NIF3L1 NLGN4X NME1 NME2 NPC2 NRCAM NRGN NRP1 NRP2 NT5C3B NUCB1 NUDT17 OAF OAS1 OGN OIT3 OLFM1 OLFML3 ORM1 ORM2 OSMR P4HB PAM PAPLN PARK7 PARVB PCDH12 PCDH18 PCDHGC5 PCOLCE PCSK9 PCYOX1 PDCD1LG2 PDIA3 PDIA4 PDIA6 PDLIM1 PDLIM5 PEBP1 PEBP4 PECAM1 PEPD PF4V1 PFN1 PGA4 PGAM1 PGD PGK1 PGLYRP1 PGLYRP2 PGM1 PI16 PIGR PIP PKM PKP1 PLA2G7 PLD4 PLEK PLG PLTP PLXDC1 PLXDC2 PLXNB1 PM20D1 PMEL PNP PODXL POLR2I PON1 PON3 POSTN PPBP PPIA PPIB PRAP1 PRCP PRDX1 PRDX2 PRDX5 PRDX6 PRG2 PRG4 PRKCSH PROC PROCR PROS1 PROZ PRR11 PRRC2A PRRC2C PRSS1 PSAPL1 PSD2 PSMA1 PSMA3 PSMA4 PSMA5 PSMA6 PSMA7 PSMB3 PSMB4 PSMB5 PSMB6 PSMB7 PSMB8 PSMB9 PSME1 PTGDS PTK2 PTPRB PTPRF PTPRG PTPRJ PTPRM PTPRS PVR PXYLP1 PYGB PYGL PZP QSOX1 RAB15 RAB35 RAD9A RAP1B RAPGEF2 RARRES2 RBP4 REG1A RELN RGS10 RGS6 RNASE1 RNASE4 RNASE7 RNASET2 RNH1 ROBO4 RPL10 RSU1 RUFY1 RYR1 S100A16 S100A4 S100A6 S100A7 S100A8 S100A9 SAA1 SAA2 SAA4 SBSN SDF4 SELENBP1 SELENOP SELL SEMG1 SEMG2 SEPTIN7 SERPINA1 SERPINA10 SERPINA11 SERPINA2 SERPINA3 SERPINA4 SERPINA5 SERPINA6 SERPINA7 SERPINB1 SERPINB12 SERPINB3 SERPINB6 SERPINC1 SERPIND1 SERPINE1 SERPINF1 SERPINF2 SERPING1 SFN SH3BGRL SH3BGRL3 SHBG SIRPA SLC12A5 SLC25A24 SLC25A42 SLC27A5 SLC2A3 SLC35H1 SLC36A2 SLC38A10 SLC3A2 SLC4A1 SMPDL3A SNCA SNED1 SOD1 SOD2 SOD3 SORD SPARC SPARCL1 SPATS2L SPINK5 SPP1 SPP2 SPTBN4 SRGN SSC5D STAB1 STOM STXBP2 SVEP1 SYCE1L SYN3 TAGLN TAGLN2 TALDO1 TBCA TCF25 TCHHL1 TCP11 TERT TF TFPI TFRC TGFB1 TGFBI TGFBR3 TGM1 TGM3 TGOLN2 THBS1 THBS4 TIE1 TIMP1 TIMP2 TKT TLN1 TMCC1 TMEM198 TMSB4X TMX2 TNC TNFRSF1A TNXB TPI1 TPM1 TPM3 TPM4 TRHDE TRPV6 TSSK4 TTR TUBA1B TUBA4A TUBA4B TUBA8 TUBB TUBB1 TUBB4B TWF2 TXN TXNDC5 TXNRD1 TYMP TYRO3 UBA52 UBE2D3 UBE2L3 UGP2 UMOD UNC45A UTP6 UVRAG VASN VASP VCAM1 VCL VCP VNN1 VSIG4 VTN VWF WARS1 WDR1 WFDC3 XPNPEP2 YWHAB YWHAE YWHAG YWHAH YWHAQ YWHAZ ZC3H7A ZG16B ZNF350 ZNF620 ZNF765 ZSWIM9 ZYX
